Paper: PMC8550840
Gene lists read by software from the paper's tables and supplementary files (Rummagene). Names were converted to human gene symbols, whatever the organism studied; row order is not kept.

Column: 3036504.f1.docx-0-Genes
Caption: Table 1: RT-PCR primer information  Click here for additional data file
Genes (6): CD2AP CMTM4 ESRRG KCNJ15 PER3 TFF2

Column: ECAM2021-3036504.nxml--Upstream_regulator
Caption: help to reveal any causal connections between predicted upstream regulators and their target genes (**Table 3**)  The upstream regulators' analysis by IPA in MOD versus DOP groupOSMTNFEGFCLOCKIL10RASIRT1IL1RN
Genes (7): CLOCK EGF IL10RA IL1RN OSM SIRT1 TNF
